Paper: PMC8571952
Source: Rummagene, which extracts columns of genes from supplementary tables. Genes are given as human symbols even where the study used another organism, and not in the table's order.

Column: CTM2-11-e586-s002.docx-1-Genes
Caption: 1A. After evaluation, 25 drug‐gene pairs were selected to be tested (Table 1, Figure **S1**)  SUPPORTING INFORMATION  Click here for additional data file
Genes (18): ACE ADRB1 APOE CDA CYP1B1 CYP2C19 CYP2C9 CYP2D6 CYP3A5 DPYD GSTP1 MTHFR NPPA SLCO1B1 TPMT TYMS UGT1A1 VKORC1

Column: CTM2-11-e586.nxml--Unnamed_1
Caption: organisation integrating both the Institute of Clinical Pharmacology and a molecular testing laboratory (Figure **1**)  Drug‐gene pairs and level of evidenceCYP2C19CYP2C9/VKROC1CYP3A5DPYDSLCO1B1UGT1A1ACEMTHFRCYP2D6TPMTTYMSGSTP1APOEADRB1CDACYP1B1CYP2C9MDR1NPPAOCT2PPAR‐γ
Genes (17): ACE ADRB1 APOE CDA CYP1B1 CYP2C19 CYP2C9 CYP2D6 CYP3A5 DPYD GSTP1 MTHFR NPPA SLCO1B1 TPMT TYMS UGT1A1
